Paper: PMC6346244
Source: Rummagene, which extracts columns of genes from supplementary tables. Genes are given as human symbols even where the study used another organism, and not in the table's order.

Column: CAM4-8-200-s004.docx-2-Gene
Caption: in the GSE2603 testing set, were included in the current studies (Detailed in Table **S1**)  Click here for additional data file
Genes (10): ALDH3B2 KRT17 REEP1 GJB3 RND1 SPIB GABRP IGK PPP1R3C KRT23

Column: CAM4-8-200-s004.docx-2-Gene_1
Caption: in the GSE2603 testing set, were included in the current studies (Detailed in Table **S1**)  Click here for additional data file
Genes (8): SFRP1 GZMB GABBR1 AR LAMP3 ATRNL1 GLDC CLGN

Column: CAM4-8-200-s004.docx-3-Gene
Caption: in the GSE2603 testing set, were included in the current studies (Detailed in Table **S1**)  Click here for additional data file
Genes (10): SPIB SFRP1 CLGN REEP1 ALDH3B2 RND1 GLDC KRT23 IGK PPP1R3C

Column: CAM4-8-200-s004.docx-3-Gene_1
Caption: in the GSE2603 testing set, were included in the current studies (Detailed in Table **S1**)  Click here for additional data file
Genes (8): GABRP ATRNL1 GZMB LAMP3 GJB3 AR GABBR1 KRT17

Column: CAM4-8-200-s004.docx-4-Gene
Caption: in the GSE2603 testing set, were included in the current studies (Detailed in Table **S1**)  Click here for additional data file
Genes (7): GLDC ALDH3B2 REEP1 CLGN SPIB KRT23 PPP1R3C
